Paper: PMC5839117
Source: Rummagene, which extracts columns of genes from supplementary tables. Genes are given as human symbols even where the study used another organism, and not in the table's order.

Column: v1.xml-Table_1-Gene_Sym
Genes (14): CCR5 CD40 CD68 CD80 GFAP ICAM1 IL13RA1 IL15RA IL1R1 MAP2 P2RY12 PTPRC TNFRSF1A TNFRSF1B
